Source: Rummagene, which extracts columns of genes from supplementary tables. Genes are given as human symbols even where the study used another organism, and not in the table's order.

Genes (696): EXOSC8 NAP1L5 APOBEC3B SETD2 PKN1 ZHX1 PHF23 PRKAG3 SMYD3 FBRS BRCA1 GTF3C4 CITED2 EPC2 IKZF3 RUVBL2 PPM1G ING1 RING1 NFYC TAF6 CHD7 JMJD8 KDM6B PCGF1 CDK7 CTBP1 CBX3 PRMT1 HDGFL1 CRB2 UBE2D1 CBX4 MYBBP1A APOBEC3A RNF20 BRD9 CHD9 PHIP EID2B SIRT6 KMT5A SP140L CDYL2 HDAC4 BPTF PRDM2 HLCS TRIM16 CLOCK HMGN1 INO80D AIRE KEAP1 NSD1 SUDS3 CUL5 BMAL1 SIRT5 CDK2 PRKAB1 HLTF EZH1 KDM1B PHF20 INO80C RIOX1 ARID4A ACTR6 UHRF1 EXOSC6 TLK2 MTA1 GLYR1 TLE4 RAG1 CHRAC1 PPP4R3A DNMT3A RAD51 SENP1 EXOSC9 G2E3 LBR PRKCB TSSK6 SFPQ KDM2B ERBB4 APEX1 MSH6 RIOX2 DDB1 BRDT CXXC1 SETD6 DPF2 AEBP2 PDP1 SYNCRIP NUCLEOLIN GATAD2A IKZF1 PRDM11 BRMS1 ACTL6B SMARCA2 PRDM9 USP3 PRMT5 PALB2 TRIM28 GATAD2B APOBEC3G CHD8 ING3 CECR2 MGA KDM3B PARP1 JMJD6 PRMT9 ATR NPAS2 HJURP PRKDC JMJD4 HSPBAP1 SETD4 HELLS PAK2 SCMH1 TAF3 KMT2D KDM5A JADE1 BANP SP110 RNF8 TAF2 PHF20L1 EMSY CABIN1 HDGF KMT2B CDK5 NFRKB SIN3B HDGFL2 KDM7A SETDB1 MORF4L1 HMGN3 NCOR2 KDM4C BRD7 BAZ2A HDGFL3 APOBEC3D MPHOSPH8 KDM3A CHD6 ENY2 PARP2 ING5 NCOA6 KAT8 CITED4 DTX3L SAP25 CTCFL PSIP1 EXOSC4 MBIP CARM1 SIRT1 SSRP1 APOBEC3H PHC1 ATXN7L3 DDX50 AURKC SMARCD1 APOBEC3C CHD2 EHMT2 PRDM8 ARID3A SATB1 EP400 PADI4 SETD3 RSF1 PRKAB2 PBRM1 JMJD7 EHMT1 CREBBP USP17L2 RAG2 TFDP1 NCOR1 USP22 ARRB1 MTA3 SIRT2 PRDM1 USP15 SMARCD3 USP7 ANP32A RAD54L CUL3 VPS72 ATF7IP SETD7 RAI1 SUV39H2 USP21 TNP1 WDR5 L3MBTL2 ABRAXAS2 SMYD4 ZZZ3 GADD45G TAF8 ZRANB3 ELP5 DDX21 CLNS1A ACTR8 ZCWPW1 BAZ1A MGMT ING4 SFMBT2 PBK HIRA SRSF3 PHF21B JADE2 PRMT2 L3MBTL3 PHF7 PRDM7 PADI3 KANSL3 UHRF2 SMARCA4 SMARCAL1 SMARCE1 EID1 SMYD1 CSNK2A1 NCOA1 TAF7 BRPF3 TRIM66 PHF13 SETMAR ARID4B TOP2B MDC1 YEATS2 SHPRH TDRD7 SMARCB1 DR1 KMT2A KAT6A HMGN4 ASF1B HDAC9 SUPT16H PRDM4 WDR77 REST HIF1AN ZMYM2 RB1 ALKBH1 VRK1 SET CHD3 PHF1 UBR5 SRCAP HDAC5 PHF14 PRMT3 NSD3 KDM4D DOT1L TRIM27 UBE2N USP36 SUZ12 NIPBL KAT2B APOBEC3F FBXO11 MEN1 BAP1 MLLT10 PPP4C BRMS1L DPPA3 DIDO1 ABRAXAS1 SATB2 RUVBL1 NAP1L4 KAT2A FBRSL1 BRWD1 ELP1 ASF1A RMI1 MST1 NASP EYA4 HR PHF21A CHUK CDYL RNF2 UCHL5 SAP130 SMARCD2 CBX5 DNAJC1 SMARCC2 APBB1 TRIM33 PPARGC1A BAZ1B DAPK3 MBD6 PHF10 PCGF6 KMT5C PPP2CA NAP1L1 KMT2C PRDM10 SAP30L SUPT3H ASH1L BTAF1 HDAC7 POLE3 ACTR5 ZGPAT OGA PRPF31 SIRT4 MASTL SMARCC1 ARID5A ARID1A SAP18 RAD54B CHTOP TAF9 KDM8 NCOA2 SCML4 HDAC1 SPOP PHC2 PRKAA1 ACTL6A DPY30 SIRT3 ANP32E EYA1 TYW5 PCGF3 PRDM14 MSL2 HCFC2 TADA2A FANCL EZH2 EXOSC1 ATXN7 INO80 EXOSC7 BRD8 STK4 PYGO1 CHD5 CIRSR PRKCD TAF5 ASH2L NOC2L LEO1 ARID5B INTS12 EED PHRF1 PARP3 ARID1B PADI1 NEK6 RBX1 BABAM2 RNF168 DPF1 SS18L2 PADI2 HMGB1 PRDM15 CBX2 TNP2 ATAD2B DZIP3 TLK1 CDK1 ELP2 UBE2D3 RYBP PRMT6 RCOR3 SF3B1 PAGR1 TAF6L RCOR1 BABAM1 EYA2 A1CF ARID2 RRP8 ADNP TDG SP140 DNMT1 RNF40 ANP32B YWHAE RPS6KA4 TBL1XR1 PRDM16 KANSL1 UIMC1 SAFB JMJD1C YEATS4 MSL1 PRDM12 CHEK1 EPC1 PYGO2 PHF19 CBX6 PRMT7 SFMBT1 KAT6B PPP4R2 MORC3 CUL1 TADA1 YWHAB INO80B BRD4 SPEN GATAD1 KDM2A SKP1 RCC1 RPS6KA5 MAP3K7 MBD5 TET3 KAT5 CBX8 NSD2 TDRD3 TAF12 NSL1 L3MBTL4 KDM4A APOBEC2 JARID2 ASXL3 MBTD1 BAHD1 TRIM24 UBR2 KDM5B LRWD1 SETD5 TAF5L UBE2T MCRS1 JAK2 PPP4R3B FBL ASXL1 GSE1 NAT10 TAF4 GFI1 EYA3 EXOSC3 HMG20A HDAC10 KDM4B DPF3 ZMYND8 TEX10 CBX7 SS18L1 BARD1 ATN1 TET1 DNAJC2 GTF2I KANSL2 CHD1L BRCA2 HMG20B NCOA3 PRKCA ZMYND11 ELP6 BRD3 EXOSC2 MBD2 MBD3 SMARCA5 PRDM5 SETD1A PIWIL4 PRR14 CDC73 CHAF1B NPM2 TLE1 MAPKAPK3 HINFP MBD4 PWWP2B ERCC6L2 CDK9 USP49 UBN1 NPM1 FBXO10 TFPT SMARCAD1 SGF29 GADD45B HMGN2 PAF1 RBBP5 CTR9 MBD1 UBE2E1 SETD1B CTCF TET2 GFI1B DAXX PHF5A KDM4E SP100 NAA60 ACTR3B ING2 EID2 RBBP4 TTK PHF3 BUB1 TADA2B CENPC INO80E CHD4 CDK3 SLF1 WSB2 PRKAG2 SUPT7L ERCC6 EXOSC5 CUL2 UBE2H SETDB2 DNMT3B APOBEC1 PAXIP1 AICDA ZCWPW2 SMYD5 YAF2 SIN3A TOP2A NBN PCGF5 CHAF1A HDAC11 PRDM6 CUL4A UBE2B USP46 BMI1 WAC CHD1 POGZ BAZ2B PHF12 PKM TAF1L HDAC2 PARG DDB2 PRKAG1 RAD54L2 NEK9 NFYB HP1BP3 HAT1 TLE2 MEAF6 KDM1A ELP4 TRRAP BRPF1 JDP2 TP53BP1 HIRIP3 BRD2 USP12 TONSL CTBP2 CDK17 BRD1 GADD45A MOV10 SIRT7 DMAP1 DNTTIP2 CIT PHC3 ATAD2 SAP30 SF3B3 IRF4 MLLT6 KMT2E AURKB UBR7 L3MBTL1 SETD9 MYSM1 MTA2 TAF10 PCNA PET117 KMT5B CBX1 CDC6 MLLT1 MYO1C TADA3 EP300 HASPIN SMYD2 KAT7 ELP3 PELP1 WDR82 AURKA BACC1 PRMT8 PRDM13 TDRKH HDAC3 ASXL2 PHF2 PHF11 DEK SENP3 SRSF1 MRGBP ATM YWHAZ USP44 PCGF2 PRKAA2 SUPT6H USP16 DNMT3L
Column: 41418_2021_751_MOESM2_ESM.xlsx-Sheet1-Gene_ID
Caption: high levels of tissue specificity and differential expression in ESCC (Fig. 1A, Supplementary Table **S1**)  Supplementary Table S1

Genes (694): SCMH1 INO80E RRP8 MTA2 WAC SP140 SMARCD2 PPP2CA CARM1 WDR82 KAT6A TEX10 LBR MEAF6 UBE2B ELP3 SMARCB1 HIRA RAG1 MBD5 AURKC PHF23 PAGR1 ELP6 SMARCAL1 DTX3L SP140L PRMT2 EXOSC7 PHF2 PARP3 USP17L2 EXOSC4 PHC3 HLCS NSD2 UBE2E1 JMJD7 RAD54L TET1 SETD1B TRIM28 JAK2 RNF2 RBBP5 SMYD3 SS18L1 TRIM27 CBX1 ERCC6L2 PRKAB2 ANP32E TLK2 RAG2 DPPA3 SMARCE1 PRKAG2 PRDM4 SFMBT1 PRKCB TSSK6 USP36 PYGO1 SETD6 ING1 TOP2B SYNCRIP WDR77 SFMBT2 CTCF GSE1 CHD5 NSL1 CBX3 TAF6 DNAJC1 PRKAA1 NCOR2 NIPBL NSD3 SKP1 HDGFL2 APOBEC1 ASH1L ATN1 SPEN ZGPAT YWHAZ DPF2 CIT CHRAC1 HELLS WDR5 RNF168 APOBEC3B SENP3 SMYD2 KAT7 PRR14 SIRT1 USP12 KAT2A HDAC4 TYW5 CHD9 TRRAP HMGN4 ASF1A DAPK3 PHIP KANSL2 CUL5 FBRS PALB2 KMT2B RNF40 EPC1 PRKDC MEN1 ARID2 EXOSC1 KDM4B PRKAG3 TAF5L BAZ2A KAT8 UBE2N NCOR1 TAF10 YWHAE DZIP3 TAF7 SUPT16H CDK17 RCOR1 PHF3 TAF2 PRPF31 FBRSL1 CUL4A CHD8 GFI1B GADD45A SAP25 UBE2D3 GTF2I NPM1 TDG ZRANB3 JADE1 PWWP2B RIOX2 DNTTIP2 INO80C AEBP2 RBX1 HDAC5 SPOP DNAJC2 HIF1AN BRD3 SIRT7 ARID5B ARID4B TAF5 EYA1 MBD3 RAI1 PADI3 GATAD2A NAP1L5 TRIM33 PHF13 PPP4R2 APEX1 SCML4 NEK9 CDK1 EZH1 SIN3B CIRSR PHF5A KDM3A SRSF3 TTK BRD9 ELP2 ZZZ3 PARP1 RYBP EPC2 TAF6L PRMT6 CDYL2 CREBBP DIDO1 HMG20B HDAC3 CTCFL KDM2B NFYC TAF3 NCOA3 CHD1 SETD3 TET2 EMSY SETMAR PRMT5 BANP L3MBTL3 PAXIP1 SHPRH GTF3C4 KDM1B CBX5 UBN1 HMGB1 CDYL KDM5A SATB1 PRDM5 ZMYND8 BABAM2 ELP4 TAF1L MYBBP1A KAT6B EP400 SMARCC1 NUCLEOLIN ANP32A PPP4R3A CHD4 ING2 TRIM24 KDM1A NAP1L1 KDM5B CHD1L ACTL6B KDM8 BRPF1 OGA DPY30 PPARGC1A USP21 SIRT4 CBX8 MSL1 RUVBL1 HMGN2 ELP1 TAF9 PHF20L1 INTS12 HDAC11 PRDM9 SMARCA2 ACTR5 BUB1 HAT1 CBX4 MBD1 TAF4 ABRAXAS1 TONSL HMGN1 DEK EYA3 SETDB2 CDC6 KEAP1 PRDM10 BRD4 PRMT3 PADI2 DDB1 NCOA6 MAPKAPK3 SMARCC2 HASPIN PRKCD A1CF NAT10 HINFP TFPT HDGF BRCA2 KMT2D BACC1 SMYD5 APOBEC3C FANCL SAP30 JMJD8 ZMYND11 POLE3 NASP NEK6 KMT5C NCOA1 AIRE CHAF1B USP16 AURKA KMT2E PADI4 SIRT3 MORC3 SFPQ PRDM2 HDAC7 RING1 LRWD1 MOV10 BMI1 SIN3A EHMT2 ATXN7L3 CLOCK ING5 EXOSC6 EYA4 APOBEC2 BAP1 HMG20A INO80B EID1 MLLT10 MORF4L1 UBE2H UBE2T SP110 APBB1 DNMT3A KDM4E PHF20 PIWIL4 USP44 PHF21A WSB2 MBD6 TBL1XR1 SETD4 HDAC2 PRKCA EHMT1 UBR2 ERBB4 RBBP4 PHF11 PRDM6 HR EED HDAC9 KDM4A UBR7 SF3B3 DDX50 PRDM15 DDX21 SF3B1 HP1BP3 SIRT6 PRDM7 ACTL6A HDGFL1 EYA2 PPP4R3B PRDM8 G2E3 SETD7 UHRF1 ARRB1 MST1 KDM6B BRDT BPTF TADA2B ZMYM2 TET3 CBX2 ARID5A SAFB RNF8 MAP3K7 SUPT6H SUPT7L ATXN7 SSRP1 ASF1B MDC1 NAP1L4 MSL2 ARID4A TLE2 PHF12 ACTR3B RCC1 CXXC1 CBX6 PHC1 JARID2 DPF1 CDK7 YEATS4 ALKBH1 SMARCA5 MBIP BTAF1 ATM YAF2 PRDM14 SMARCD1 DPF3 TRIM66 PRDM11 TLE1 GATAD2B PCGF3 CDK2 DDB2 IKZF1 GFI1 SMARCD3 MYSM1 PYGO2 KMT5A JMJD6 APOBEC3H SETD5 SAP130 CUL2 CBX7 RNF20 CHEK1 PHC2 CUL3 KANSL3 CLNS1A TDRKH CUL1 TFDP1 PSIP1 BMAL1 APOBEC3A ELP5 RPS6KA5 TAF8 TP53BP1 INO80 DR1 PPP4C TADA3 USP7 KDM4C BARD1 RIOX1 ARID3A PHF14 EXOSC9 IKZF3 HCFC2 SMARCA4 APOBEC3G PRDM13 CHD6 USP22 GATAD1 SIRT2 NAA60 RUVBL2 DAXX CECR2 KDM2A DNMT3L TNP2 BRD7 SAP18 UCHL5 VPS72 PKN1 JDP2 CDK5 BRD2 CABIN1 ASXL3 PDP1 PCGF5 MLLT1 CITED4 SS18L2 KMT2A FBL PCGF6 PHF19 PKM SGF29 L3MBTL2 CHTOP ASXL1 MTA3 ZCWPW1 BAZ2B L3MBTL4 RMI1 BRD8 ARID1A KANSL1 CTR9 CHD7 POGZ RB1 EZH2 SAP30L MBD2 TADA2A ACTR8 PCNA PRMT8 SIRT5 USP49 CHUK HIRIP3 FBXO10 SUZ12 PRKAG1 BRWD1 YWHAB CENPC PADI1 NFRKB GADD45G NPM2 KMT5B PARG MGA PRDM16 SUPT3H JMJD4 UIMC1 SETD1A CDK9 CHD3 SMYD4 CTBP2 MRGBP BAHD1 HDGFL3 PPM1G YEATS2 DNMT1 HDAC10 SRSF1 NPAS2 MSH6 USP46 TADA1 ING4 SATB2 KDM4D PRKAB1 MBD4 SRCAP KMT2C BRMS1 CSNK2A1 ABRAXAS2 KAT2B ATAD2B PHRF1 HDAC1 SMARCAD1 USP15 MTA1 APOBEC3D UBE2D1 HMGN3 BRMS1L DMAP1 SETDB1 PCGF1 PBRM1 SUV39H2 ERCC6 TDRD7 STK4 VRK1 PAK2 BRD1 TRIM16 NSD1 DNMT3B ATAD2 KAT5 L3MBTL1 EXOSC8 EXOSC3 CHD2 USP3 BABAM1 GLYR1 KDM7A NOC2L RAD54L2 PRDM12 PHF7 SP100 PRMT1 SENP1 RAD54B SET ANP32B AURKB PHF21B EID2B ADNP JMJD1C REST ZHX1 INO80D MGMT BRPF3 EXOSC5 ASH2L SMYD1 TAF12 HSPBAP1 ASXL2 GADD45B APOBEC3F NFYB PRMT7 EXOSC2 TOP2A UBR5 TLK1 ENY2 RCOR3 ZCWPW2 CDC73 MBTD1 PARP2 UHRF2 ACTR6 PRDM1 NCOA2 SLF1 ATF7IP PBK KDM3B SUDS3 JADE2 NBN BRCA1 PCGF2 SETD9 MPHOSPH8 MASTL ARID1B TNP1 PRMT9 MCRS1 PELP1 MYO1C RSF1 HJURP HLTF FBXO11 ATR SETD2 ING3 CRB2 TLE4 PHF10 EID2 RPS6KA4 CTBP1 BAZ1B CITED2 PRKAA2 AICDA LEO1 EP300 PHF1 TDRD3 PAF1 CDK3 CHAF1A RAD51 BAZ1A MLLT6 DOT1L
Column: 41418_2021_751_MOESM2_ESM.xlsx-Sheet1-Gene_name
Caption: high levels of tissue specificity and differential expression in ESCC (Fig. 1A, Supplementary Table **S1**)  Supplementary Table S1

Paper: PMC8257622
